Paper: PMC5836539 (part 8 of 13)
Source: Rummagene, which extracts columns of genes from supplementary tables. Genes are given as human symbols even where the study used another organism, and not in the table's order.

Column: MSB-14-e7858-s005.xlsx-24_BRAFi_Hsp90ivsHsp90i-Gene_names
Caption: ~7,000 proteins and ~15,500 phosphosites with a localization probability > 0.75 (Dataset EV2 and **EV3**)  Dataset EV3  Click here for additional data file
Genes (610): ACAP2, ACIN1, ACOX1, ADAR, ADCY9, ADD1, ADD3, AFDN, AGAP3, AGFG1, AHNAK, AKAP11, AKAP12, AKT3, ALG3, AMPD2, ANKRD17, ANLN, ANO6, ANXA1, APBA1, ARFGAP2, ARFGEF2, ARHGAP31, ARHGAP5, ARHGDIA, ARHGEF12, ARHGEF2, ARHGEF5, ARHGEF6, ARID5B, ARK2N, ARL6IP6, ARRB1, ASAP1, ATF7IP, ATN1, ATP1A1, ATP5F1A, ATRX, BACC1, BAG3, BAG6, BAIAP2L1, BCKDHA, BCL7C, BCL9L, BCLAF1, BET1L, BNIP3L, BSG, BYSL, C1orf21, C1orf52, C2CD2, CALR, CALU, CAMK2D, CARMIL1, CASP3, CAV1, CCAR2, CCDC93, CCDC9B, CD2BP2, CD44, CD99L2, CDC25B, CDC26, CDC42BPA, CDC42EP3, CDC42EP4, CDCA3, CDCA8, CDH2, CDK16, CENPA, CEP170, CERS2, CHAMP1, CHD3, CHD4, CIRBP, CKAP2, CLASP2, CLCN7, CLIC1, CLIP1, CLIP3, CNKSR3, CNOT11, CNOT4, CNP, COBLL1, CPD, CREM, CRYAB, CRYBG3, CSRP1, CTDSPL2, CTIF, CTNNAL1, CTNND1, CTTN, DAB2, DAGLB, DBN1, DBNL, DCLK1, DDB2, DDX47, DEK, DFFA, DGCR8, DHCR7, DHX16, DIAPH1, DKC1, DLC1, DLGAP5, DNAAF6, DNAJA1, DNAJB6, DNAJC14, DNAJC2, DNAJC5, DNAJC9, DOCK9, DST, DTD1, DUT, EFR3A, EHBP1, EHBP1L1, EI24, EIF2S2, EIF4B, EIF4EBP1, EIF4H, EIF5B, ELF1, ELL, EMD, EML4, ENTR1, EP400, EPB41L2, EPB41L3, EPHA2, EPN1, EPN2, EPS15L1, EPS8, ERCC5, EVA1A, FAM114A1, FAM234A, FAM53B, FARP1, FAT1, FEZ1, FLCN, FLII, FLNA, FLNC, FMN2, FNBP1L, FNIP1, FOSL2, FOXK1, FOXO1, FRYL, FUBP3, FUNDC2, FUT8, FYN, FYTTD1, GAB1, GAPDH, GAREM1, GAS2L3, GATAD2B, GBF1, GIGYF1, GINS2, GNG12, GOLM1, GPNMB, GPRC5B, GRAMD4, GSTCD, GTF2B, GTF2F1, GYS1, H1-10, H1-3, H1-4, H1-5, HDAC1, HDAC2, HDGFL2, HECTD4, HEXIM2, HIPK2, HIRIP3, HIVEP3, HJURP, HLA-A, HLCS, HMGA1, HNRNPLL, HNRNPM, HORMAD1, HS1BP3, HSPA4, HSPB1, HSPBP1, HSPD1, HSPH1, INCENP, INF2, INPP5F, INTS6L, IQSEC1, IRF2BPL, IRS1, IRS2, ITGA3, ITGB1, ITGB1BP1, ITPR3, ITPRID2, ITSN1, ITSN2, IVNS1ABP, JPT1, KANK2, KANSL3, KAT7, KCTD12, KDM2A, KHDRBS1, KHSRP, KIAA0930, KIAA1143, KIF13B, KIF1B, KIF20A, KIF2C, KLF12, KMT2D, KPNA3, KTN1, L1CAM, LAMB1, LARP1, LARP7, LEMD2, LEO1, LGALS3BP, LIG1, LIG3, LIMA1, LIMCH1, LIMK1, LMNA, LMO7, LPXN, LUC7L2, LUC7L3, LZTS1, MACIR, MAGEC1, MAP1A, MAP1B, MAP1S, MAP2, MAP3K20, MAP4, MAPK1IP1L, MARCKS, MARCKSL1, MAST4, MBOAT1, MBOAT2, MBP, MCM2, MDC1, MDM2, MEPCE, MFAP1, MIB2, MIDEAS, MKI67, MPHOSPH8, MPLKIP, MPRIP, MTSS2, MYBBP1A, MYO18A, MYO9B, N4BP1, NAP1L4, NASP, NAV1, NAV2, NBN, NCAPG, NCBP1, NDE1, NDRG1, NDRG2, NEDD4L, NES, NFKB1, NHSL3, NIPBL, NOP2, NOP56, NOP58, NSRP1, NSUN2, NT5C3A, NUCKS1, NUFIP2, NUP153, NUP188, OGA, OR4Q2, OSBPL11, OSBPL8, OSTF1, OTUD4, OXR1, PAICS, PAK2, PALLD, PALM2AKAP2, PAM, PARG, PARN, PARP12, PAX2, PCDH1, PCM1, PCYT1A, PDCD4, PDE1C, PDLIM4, PDS5A, PDS5B, PEAK1, PELP1, PEX5L, PFKFB2, PHF2, PHF3, PHF6, PHLDB2, PI4K2A, PITPNM2, PJA2, PKM, PKN1, PKN2, PLEC, PLEKHA2, PLEKHA4, PLIN3, POMGNT1, POMT2, PPFIA1, PPFIBP2, PPP1R12A, PPP1R12C, PPP3CA, PPP4R2, PRAG1, PRC1, PRICKLE2, PRKAR1A, PRKAR2A, PRKCD, PRKD1, PRRC2A, PRRC2B, PRRC2C, PRUNE2, PSEN2, PSIP1, PSME3, PSMF1, PTMA, PTMS, PTPN12, PUM1, PWP1, PXN, QKI, R3HDM1, RABEP1, RAD50, RALBP1, RANBP2, RAPGEF1, RAPGEF2, RAPH1, RASA3, RB1, RBBP6, RBBP7, RBM14, RBM17, RBM28, RBM33, RBM6, RCC1, RCN1, RCN2, REM1, RER1, RERE, RGCC, RHBDF1, RIF1, RNF113A, RNF213, RPL27A, RPLP2, RPP30, RPS3, RPS6, RPS6KA3, RPS6KC1, RRAGC, RRBP1, RSF1, RTN4, RYBP, SAMD4A, SAMD4B, SAMHD1, SART3, SASH1, SCAF1, SCAF11, SCAMP2, SCARF2, SCG2, SDCBP, SEC16A, SEC61B, SEPTIN9, SERBP1, SET, SGTA, SGTB, SH3KBP1, SH3PXD2A, SHROOM2, SHROOM4, SIPA1, SIPA1L1, SIPA1L2, SLC35F1, SLC39A3, SLC4A7, SLC7A11, SLC7A5, SLC9A1, SLK, SMARCA1, SMARCA5, SMARCC2, SNAPIN, SNIP1, SNTB1, SNTB2, SNX5, SORBS1, SORBS2, SORBS3, SORT1, SOS1, SOWAHC, SOX10, SP100, SPAG9, SPATA13, SPATA18, SPATS2L, SPIN1, SPNS1, SPRED1, SPRED2, SPTBN1, SRPK2, SRPRA, SRRM1, SRRM2, SRRT, SRSF1, SRSF10, SRSF4, SRSF5, SRSF7, SRSF9, SSB, SSH2, STAT3, STAU1, STAU2, STK10, STMN1, STMN3, STOML2, STRIP1, STT3B, STUB1, SUB1, SUCO, SUDS3, SVIL, SYNE2, SYNJ1, SYNM, SYNRG, TACC2, TAF12, TALDO1, TAMALIN, TARBP2, TBC1D5, TBC1D9B, TBX2, TCEAL3, TCF4, TERF2, TEX2, TF, TFPI2, TGOLN2, TGS1, THRAP3, TIAM1, TJP2, TK1, TMEM230, TMF1, TMPO, TMX4, TNIK, TOP2A, TOP2B, TOR1AIP1, TP53BP1, TPD52L2, TPI1, TPR, TPX2, TRA2A, TRA2B, TRAFD1, TRAPPC8, TRIM2, TRIM24, TRIM28, TRIR, TRMT112, TRPS1, TSC1, TSC22D2, TSC22D4, TUBB, UBAP2L, UBR5, UBXN7, USP4, USP9X, UTP14A, UTP18, VAMP4, VAPB, VIM, VIPAS39, VSIR, WAC, WARS1, WASHC2C, WLS, WNK1, WWC3, XAGE5, XPO1, XRN2, YAP1, YBX1, YBX3, YTHDF2, ZC3H13, ZC3H14, ZC3H4, ZC3H6, ZC3HC1, ZCCHC9, ZFYVE19, ZMYM4, ZNF318, ZNF446, ZRANB2

Column: MSB-14-e7858-s005.xlsx-24_BRAFi_Hsp90ivsHsp90i-Gene_names_1
Caption: ~7,000 proteins and ~15,500 phosphosites with a localization probability > 0.75 (Dataset EV2 and **EV3**)  Dataset EV3  Click here for additional data file
Genes (624): ACAP2, ACIN1, ACOX1, ADAR, ADCY9, ADD1, ADD3, AFDN, AGAP3, AGFG1, AHNAK, AKAP11, AKAP12, AKT3, ALG3, AMPD2, ANKRD17, ANLN, ANO6, ANXA1, ANXA2, APBA1, ARFGAP2, ARFGEF2, ARHGAP31, ARHGAP5, ARHGDIA, ARHGEF12, ARHGEF2, ARHGEF5, ARHGEF6, ARID5B, ARK2N, ARL6IP6, ARRB1, ASAP1, ATF7IP, ATN1, ATP1A1, ATP5F1A, ATRX, BACC1, BAG3, BAG6, BAIAP2L1, BCKDHA, BCL7C, BCL9L, BCLAF1, BET1L, BNIP3L, BSG, BYSL, C1orf21, C1orf52, C2CD2, CALR, CALU, CAMK2D, CARMIL1, CASP3, CAV1, CCAR2, CCDC93, CCDC9B, CD2BP2, CD44, CD99L2, CDC25B, CDC26, CDC42BPA, CDC42EP3, CDC42EP4, CDCA3, CDCA8, CDH2, CDK16, CENPA, CEP170, CERS2, CHAMP1, CHD3, CHD4, CIRBP, CKAP2, CLASP2, CLCN7, CLIC1, CLIP1, CLIP3, CNKSR3, CNN3, CNOT11, CNOT4, CNP, COBLL1, CPD, CREM, CRYAB, CRYBG3, CSRP1, CTDSPL2, CTIF, CTNNAL1, CTNND1, CTTN, DAB2, DAGLB, DBN1, DBNL, DCLK1, DDB2, DDX47, DEK, DFFA, DGCR8, DHCR7, DHX16, DIAPH1, DKC1, DLC1, DLGAP5, DNAAF6, DNAJA1, DNAJB6, DNAJC14, DNAJC2, DNAJC5, DNAJC9, DOCK9, DST, DTD1, DUT, EEF1A1, EFR3A, EHBP1, EHBP1L1, EI24, EIF2S2, EIF4B, EIF4EBP1, EIF4H, EIF5B, ELF1, ELL, EMD, EML4, ENTR1, EP400, EPB41L2, EPB41L3, EPHA2, EPN1, EPN2, EPS15L1, EPS8, ERCC5, EVA1A, FAM114A1, FAM234A, FAM53B, FARP1, FAT1, FEZ1, FLCN, FLII, FLNA, FLNC, FMN2, FNBP1L, FNIP1, FOSL2, FOXK1, FOXO1, FRYL, FUBP3, FUNDC2, FUT8, FYN, FYTTD1, GAB1, GAPDH, GAREM1, GAS2L3, GATAD2B, GBF1, GIGYF1, GINS2, GNG12, GOLM1, GPNMB, GPRC5B, GRAMD4, GSTCD, GTF2B, GTF2F1, GYS1, H1-10, H1-3, H1-4, H1-5, H2BC13, HDAC1, HDAC2, HDGFL2, HECTD4, HEXIM2, HIPK2, HIRIP3, HIVEP3, HJURP, HLA-A, HLCS, HMGA1, HNRNPLL, HNRNPM, HORMAD1, HS1BP3, HSP90AA1, HSP90AB1, HSPA4, HSPB1, HSPBP1, HSPD1, HSPH1, INCENP, INF2, INPP5F, INTS6L, IQSEC1, IRF2BPL, IRS1, IRS2, ITGA3, ITGB1, ITGB1BP1, ITPR3, ITPRID2, ITSN1, ITSN2, IVNS1ABP, JPT1, KANK2, KANSL3, KAT7, KCTD12, KDM2A, KHDRBS1, KHSRP, KIAA0930, KIAA1143, KIF13B, KIF1B, KIF20A, KIF2C, KLF12, KMT2D, KPNA3, KTN1, L1CAM, LAMB1, LARP1, LARP7, LEMD2, LEO1, LGALS3BP, LIG1, LIG3, LIMA1, LIMCH1, LIMK1, LMNA, LMO7, LPXN, LUC7L2, LUC7L3, LZTS1, MACIR, MAGEC1, MAP1A, MAP1B, MAP1S, MAP2, MAP2K2, MAP3K20, MAP4, MAPK1IP1L, MARCKS, MARCKSL1, MAST4, MBOAT1, MBOAT2, MBP, MCM2, MDC1, MDM2, MEPCE, MFAP1, MIB2, MIDEAS, MKI67, MPHOSPH8, MPLKIP, MPRIP, MTSS2, MYBBP1A, MYO18A, MYO9B, N4BP1, NAP1L4, NASP, NAV1, NAV2, NBN, NCAPG, NCBP1, NDE1, NDRG1, NDRG2, NEDD4L, NES, NFKB1, NHSL3, NIPBL, NOP2, NOP56, NOP58, NSRP1, NSUN2, NT5C3A, NUCKS1, NUFIP2, NUP153, NUP188, OGA, OR4Q2, OSBPL11, OSBPL8, OSTF1, OTUD4, OXR1, PAICS, PAK2, PALLD, PALM2AKAP2, PAM, PARG, PARN, PARP12, PAX2, PCDH1, PCDHGA10, PCM1, PCYT1A, PDCD4, PDE1C, PDHA1, PDLIM4, PDS5A, PDS5B, PEAK1, PELP1, PEX5L, PFKFB2, PHF2, PHF3, PHF6, PHLDB2, PI4K2A, PITPNM2, PJA2, PKM, PKN1, PKN2, PLEC, PLEKHA2, PLEKHA4, PLIN3, POM121C, POMGNT1, POMT2, PPFIA1, PPFIBP2, PPP1R12A, PPP1R12C, PPP3CA, PPP4R2, PRAG1, PRC1, PRICKLE2, PRKAR1A, PRKAR2A, PRKCD, PRKD1, PRRC2A, PRRC2B, PRRC2C, PRUNE2, PSEN2, PSIP1, PSME3, PSMF1, PTMA, PTMS, PTPN12, PUM1, PWP1, PXN, QKI, R3HDM1, RABEP1, RAD50, RALBP1, RANBP2, RAPGEF1, RAPGEF2, RAPH1, RASA3, RB1, RBBP6, RBBP7, RBM14, RBM17, RBM28, RBM33, RBM6, RBMX, RCC1, RCN1, RCN2, REM1, RER1, RERE, RGCC, RHBDF1, RIF1, RNF113A, RNF213, RPL27A, RPLP2, RPP30, RPS27, RPS27A, RPS3, RPS6, RPS6KA3, RPS6KC1, RRAGC, RRBP1, RSF1, RTN4, RYBP, SAFB2, SAMD4A, SAMD4B, SAMHD1, SART3, SASH1, SCAF1, SCAF11, SCAMP2, SCARF2, SCG2, SDCBP, SEC16A, SEC61B, SERBP1, SET, SGTA, SGTB, SH3KBP1, SH3PXD2A, SHROOM2, SHROOM4, SIPA1, SIPA1L1, SIPA1L2, SLC35F1, SLC39A3, SLC4A7, SLC7A11, SLC7A5, SLC9A1, SLK, SMARCA1, SMARCA5, SMARCC2, SNAPIN, SNIP1, SNTB1, SNTB2, SNX5, SORBS1, SORBS2, SORBS3, SORT1, SOS1, SOWAHC, SOX10, SP100, SPAG9, SPATA13, SPATA18, SPATS2L, SPIN1, SPNS1, SPRED1, SPRED2, SPTBN1, SRPK2, SRPRA, SRRM1, SRRM2, SRRT, SRSF1, SRSF10, SRSF4, SRSF5, SRSF7, SRSF9, SSB, SSH2, STAT3, STAU1, STAU2, STK10, STMN1, STMN3, STOML2, STRIP1, STT3B, STUB1, SUB1, SUCO, SUDS3, SVIL, SYNE2, SYNJ1, SYNM, SYNRG, TACC2, TAF12, TALDO1, TAMALIN, TARBP2, TBC1D5, TBC1D9B, TBX2, TCEAL3, TCF4, TERF2, TEX2, TF, TFPI2, TGOLN2, TGS1, THRAP3, TIAM1, TJP2, TK1, TMEM230, TMF1, TMPO, TMX4, TNIK, TOP2A, TOP2B, TOR1AIP1, TP53BP1, TPD52L2, TPI1, TPR, TPX2, TRA2A, TRA2B, TRAFD1, TRAPPC8, TRIM2, TRIM24, TRIM28, TRIR, TRMT112, TRPS1, TSC1, TSC22D2, TSC22D4, TUBB, UBAP2L, UBR5, UBXN7, USP4, USP9X, UTP14A, UTP18, VAMP2, VAMP4, VAPB, VIM, VIPAS39, VSIR, WAC, WARS1, WASHC2C, WLS, WNK1, WWC3, XAGE5, XPO1, XRN2, YAP1, YBX1, YBX3, YTHDF2, ZC3H13, ZC3H14, ZC3H4, ZC3H6, ZC3HC1, ZCCHC9, ZFYVE19, ZMYM4, ZNF318, ZNF446, ZRANB2

Column: MSB-14-e7858-s005.xlsx-28_BRAFi_Hsp90ivsHsp90i-Gene_names
Caption: ~7,000 proteins and ~15,500 phosphosites with a localization probability > 0.75 (Dataset EV2 and **EV3**)  Dataset EV3  Click here for additional data file
Genes (478): AAK1, ABCC4, ABCC5, ABI2, ABL1, ACAP2, ACLY, ACOX1, ADD1, ADD3, ADGRG1, ADGRL2, ADNP, ADSL, AFDN, AFF4, AHNAK, AKAP11, AKAP12, AKAP13, AMOT, AMPD2, ANKIB1, ANKRD13D, ANKRD17, AP3D1, ARFGAP3, ARFGEF2, ARHGAP31, ARHGEF11, ARHGEF2, ARHGEF26, ARHGEF40, ARID1A, ARID5B, ARL6IP4, ARPC1B, ARPP19, ASAP1, ASAP2, ASF1A, ATF7IP, ATL1, ATP1A1, ATXN2, ATXN2L, BAD, BAG3, BAIAP2L1, BAIAP2L2, BAP1, BAZ2A, BBX, BCKDHA, BCL2L13, BCL6, BCL9, BCL9L, BCLAF1, BDP1, BIN1, BNC2, BRD3, BRSK2, C1orf198, C2CD2, C2CD5, CADPS, CAPZA1, CARHSP1, CARMIL1, CASC3, CAV1, CBLB, CC2D1A, CCDC86, CCDC97, CCM2, CCNL1, CCNYL1, CD2AP, CDC42BPA, CDC42EP3, CDK12, CDK13, CDS2, CEP170, CFAP410, CHAMP1, CHCHD3, CHD3, CHD4, CHMP3, CHMP7, CIC, CLASP1, CLINT1, CLIP1, CLN3, CLTA, CNKSR3, CNOT12, CNP, COBLL1, COG4, COPS3, CRTC3, CRYBG3, CTTN, CUL4A, CYP4X1, DBN1, DCT, DDX24, DENND4C, DHX16, DLC1, DLGAP4, DNTTIP2, DOCK10, DOCK7, DPM1, DST, DSTYK, DYNC1I2, DYNC1LI1, EEF1B2, EEF2K, EHBP1L1, EIF2S2, EIF3G, EIF3H, EIF3J, EIF4B, EIF4EBP1, EIF4ENIF1, EIF4G1, EIF4G2, ELF1, ELL, ENO1, ENTREP1, EPB41L5, EPS15, EPS15L1, F11R, FAM53B, FAM76B, FASN, FKBP15, FLNA, FMN2, FOXD3, FOXK1, FOXK2, FRMD4A, FRMD6, FUNDC2, GAS7, GBF1, GCFC2, GEMIN7, GIGYF2, GIT1, GLCCI1, GOLGA5, GPATCH8, HDAC7, HDGF, HDGFL2, HIP1, HMGA1, HMGA2, HNRNPA1, HNRNPU, HSF1, HSPA4, HSPB1, HSPH1, HTATSF1, HYCC1, IARS1, ICE1, IL16, IL1RAP, INPP5F, IRF2BPL, IRS2, ITPRID2, ITSN1, IWS1, JPH1, KHSRP, KIAA0319L, KIAA1217, KIF13B, KIF1B, KLC1, KMT2A, KMT2D, LARP1, LARP7, LBH, LIMA1, LIMCH1, LMNA, LMO7, LRRFIP1, LRRFIP2, LSM14A, LYN, LYSMD2, MACROH2A1, MAP1A, MAP1B, MAP1S, MAP2, MAP3K1, MAP7D1, MAP9, MARCKS, MARCKSL1, MBD3, MBOAT7, MCAM, MCM2, MDFIC, MECP2, MFAP1, MFF, MIB2, MICAL1, MICALL1, MINK1, MLF2, MLPH, MME, MPDZ, MPRIP, MPZL1, MRE11, MRPL16, MSL3, MTFR1L, MTMR3, MTSS2, MYCBP2, MYO18A, MYO9B, NAF1, NAV2, NCK1, NCKAP5L, NCOA3, NCOA7, NCOR1, NDUFV3, NF1, NFYA, NHSL3, NIN, NKTR, NR2C2, NRBP1, NSUN2, NUFIP2, NUMA1, NUP88, NUP98, OGFR, OSBPL11, OSBPL3, OTUD3, PACS2, PACSIN3, PAGR1, PARD3B, PCDHGC3, PCM1, PDE4D, PDS5B, PHACTR4, PHF3, PHKA2, PHLDB1, PHRF1, PI4K2A, PI4KB, PITPNM2, PJA1, PKM, PLCB1, PLCB3, PLEC, PLEKHA4, PLEKHA7, PLEKHF1, PLEKHG3, PNN, POGZ, PPFIA1, PPFIBP1, PPFIBP2, PPP1R3D, PRDM2, PRKAB1, PRKAB2, PRKAR1A, PRKD1, PRKD2, PRPF38A, PRRC2B, PSMB10, PTPN14, PTPRJ, PUM1, PUM2, PYGO2, R3HDM1, RABL6, RAD18, RAD50, RALBP1, RALGAPA2, RALGPS2, RANBP2, RAPGEF1, RAPH1, RBM10, RBM15, RBM15B, RBMX, REPS1, RERE, RFFL, RGL3, RICTOR, RIPK2, RIPOR1, RMDN3, RNF113A, RNF123, RNF20, RPAP3, RPL23A, RPLP2, RPS6KC1, RRBP1, RRP1B, RSRC2, RUFY3, SACK1H, SASH1, SCAF1, SCAF11, SCARF2, SCRIB, SDCBP, SEC22B, SERBP1, SERINC1, SETX, SF3B2, SGTA, SH3BP1, SH3KBP1, SH3PXD2A, SHROOM4, SIPA1L1, SIPA1L3, SLC1A4, SLC35F6, SLC4A2, SLC4A7, SLC9A1, SLTM, SMN1, SNIP1, SNTB1, SNTB2, SORBS1, SORBS3, SOX10, SPEN, SPTBN1, SRF, SRRM1, SRRM2, SSBP3, SSH2, SSH3, STARD3NL, STIM1, STK10, STT3B, SUZ12, SVIL, SYNJ1, SYNM, SYNRG, SYTL2, SZRD1, TACC2, TAMALIN, TANC1, TBC1D10B, TBC1D22A, TBC1D22B, TBC1D4, TBC1D5, TCF20, TGFB1I1, THRAP3, TIAM1, TJAP1, TJP2, TK1, TLE3, TMCC1, TMEM131, TMEM184B, TNIK, TNS1, TNS2, TOM1L1, TOMM22, TOP2A, TOP2B, TP53BP1, TP53BP2, TPD52L1, TPI1, TPR, TPRN, TRA2A, TRA2B, TRIM2, TRIM3, TRIM56, TRIP10, TRPT1, TRPV2, TSC22D2, TSC22D4, TSPYL2, TTC7B, TTLL12, TXNRD3, UBE4B, UBN1, UBR4, UGP2, ULK3, UPP1, USP24, USP39, USP47, USP6NL, VAPB, VDAC1, VEPH1, VIM, WAPL, WDR33, WRAP53, XPC, YAP1, YBX1, YTHDF2, ZBTB21, ZBTB7A, ZC3H13, ZC3HAV1, ZDHHC18, ZNF106, ZNF358, ZNF579, ZNF608

Column: MSB-14-e7858-s005.xlsx-28_BRAFi_Hsp90ivsHsp90i-Gene_names_1
Caption: ~7,000 proteins and ~15,500 phosphosites with a localization probability > 0.75 (Dataset EV2 and **EV3**)  Dataset EV3  Click here for additional data file
Genes (489): AAK1, ABCC4, ABCC5, ABI2, ABL1, ACAP2, ACLY, ACOX1, ADD1, ADD3, ADGRG1, ADGRL2, ADNP, ADSL, AFDN, AFF4, AHNAK, AKAP11, AKAP12, AKAP13, AMOT, AMPD2, ANKIB1, ANKRD13D, ANKRD17, AP3D1, ARFGAP3, ARFGEF2, ARHGAP31, ARHGEF11, ARHGEF2, ARHGEF26, ARHGEF40, ARID1A, ARID5B, ARL6IP4, ARPC1B, ARPP19, ASAP1, ASAP2, ASF1A, ATF7IP, ATL1, ATP1A1, ATXN2, ATXN2L, BAD, BAG3, BAIAP2L1, BAIAP2L2, BAP1, BAZ2A, BBX, BCKDHA, BCL2L13, BCL6, BCL9, BCL9L, BCLAF1, BDP1, BIN1, BNC2, BRD3, BRSK2, C1orf198, C2CD2, C2CD5, CADPS, CAPZA1, CARHSP1, CARMIL1, CASC3, CAV1, CBLB, CC2D1A, CCDC86, CCDC97, CCM2, CCNL1, CCNYL1, CD2AP, CDC42BPA, CDC42EP3, CDK12, CDK13, CDS2, CEP170, CFAP410, CHAMP1, CHCHD3, CHD3, CHD4, CHMP3, CHMP7, CIC, CLASP1, CLINT1, CLIP1, CLN3, CLTA, CNKSR3, CNOT12, CNP, COBLL1, COG4, COPS3, CRTC3, CRYBG3, CTTN, CUL4A, CYP4X1, DBN1, DCT, DDX24, DENND4C, DHX16, DLC1, DLGAP4, DNTTIP2, DOCK10, DOCK7, DPM1, DST, DSTYK, DYNC1I2, DYNC1LI1, DYRK1A, EEF1B2, EEF2K, EHBP1L1, EIF2S2, EIF3G, EIF3H, EIF3J, EIF4B, EIF4EBP1, EIF4ENIF1, EIF4G1, EIF4G2, ELF1, ELL, ENO1, ENTREP1, EPB41L5, EPS15, EPS15L1, F11R, FAM53B, FAM76B, FASN, FKBP15, FLNA, FMN2, FOXD3, FOXK1, FOXK2, FRMD4A, FRMD6, FUNDC2, GAS7, GBF1, GCFC2, GEMIN7, GIGYF2, GIT1, GLCCI1, GOLGA5, GPATCH8, GSK3A, HDAC7, HDGF, HDGFL2, HIP1, HMGA1, HMGA2, HNRNPA1, HNRNPU, HSF1, HSP90AB1, HSPA1B, HSPA4, HSPB1, HSPH1, HTATSF1, HYCC1, IARS1, ICE1, IL16, IL1RAP, INPP5F, IRF2BPL, IRS2, ITPRID2, ITSN1, IWS1, JPH1, KHSRP, KIAA0319L, KIAA1217, KIF13B, KIF1B, KLC1, KMT2A, KMT2D, LARP1, LARP7, LBH, LIMA1, LIMCH1, LMNA, LMO7, LRRFIP1, LRRFIP2, LSM14A, LYN, LYSMD2, MACROH2A1, MAP1A, MAP1B, MAP1S, MAP2, MAP3K1, MAP7D1, MAP9, MARCKS, MARCKSL1, MBD3, MBOAT7, MCAM, MCM2, MDFIC, MECP2, MFAP1, MFF, MIB2, MICAL1, MICALL1, MINK1, MLF2, MLPH, MME, MPDZ, MPRIP, MPZL1, MRE11, MRPL16, MSL3, MTFR1L, MTMR3, MTSS2, MYCBP2, MYO18A, MYO9B, NAF1, NAV2, NCK1, NCKAP5L, NCOA3, NCOA7, NCOR1, NDUFV3, NF1, NFYA, NHSL3, NIN, NKTR, NR2C2, NRBP1, NSUN2, NUFIP2, NUMA1, NUP88, NUP98, OGFR, OSBPL11, OSBPL3, OTUD3, PACS2, PACSIN3, PAGR1, PARD3B, PCDHGC3, PCM1, PDE4D, PDHA1, PDS5B, PHACTR4, PHF3, PHKA2, PHLDB1, PHRF1, PI4K2A, PI4KB, PITPNM2, PJA1, PKM, PLCB1, PLCB3, PLEC, PLEKHA4, PLEKHA7, PLEKHF1, PLEKHG3, PNN, POGZ, PPFIA1, PPFIBP1, PPFIBP2, PPP1R3D, PRDM2, PRKAB2, PRKAR1A, PRKD1, PRKD2, PRKD3, PRPF38A, PRRC2B, PSMB10, PTPN14, PTPRJ, PUM1, PUM2, PYGO2, R3HDM1, RABL6, RAD18, RAD50, RALBP1, RALGAPA2, RALGPS2, RANBP2, RAPGEF1, RAPH1, RBM10, RBM15, RBM15B, RBMX, RCAN3, REPS1, RERE, RFFL, RGL3, RICTOR, RIPK2, RIPOR1, RMDN3, RNF113A, RNF123, RNF20, RPAP3, RPL23A, RPLP2, RPS6KC1, RRBP1, RRP1B, RSRC2, RUFY3, SACK1H, SASH1, SCAF1, SCAF11, SCARF2, SCRIB, SDCBP, SEC22B, SERBP1, SERINC1, SETX, SF3B2, SGTA, SH3BP1, SH3KBP1, SH3PXD2A, SHROOM4, SIPA1L1, SIPA1L3, SLC1A4, SLC35F6, SLC4A2, SLC4A7, SLC9A1, SLTM, SMN1, SNIP1, SNTB1, SNTB2, SORBS1, SORBS3, SOX10, SOX5, SPEN, SPRR2D, SPTBN1, SRF, SRGAP2, SRRM1, SRRM2, SSBP3, SSH2, SSH3, STARD3NL, STIM1, STK10, STT3B, SUZ12, SVIL, SYNJ1, SYNM, SYNRG, SYTL2, SZRD1, TACC2, TAMALIN, TANC1, TBC1D10B, TBC1D22A, TBC1D22B, TBC1D4, TBC1D5, TCF20, TGFB1I1, THRAP3, TIAM1, TJAP1, TJP2, TK1, TLE3, TMCC1, TMEM131, TMEM184B, TNIK, TNS1, TNS2, TOM1L1, TOMM22, TOP2A, TOP2B, TP53BP1, TP53BP2, TPD52L1, TPI1, TPR, TPRN, TRA2A, TRA2B, TRIM2, TRIM3, TRIM56, TRIP10, TRPT1, TRPV2, TSC22D2, TSC22D4, TSPYL2, TTC7B, TTLL12, TUBA1B, TUBB4A, TXNRD3, UBE4B, UBN1, UBR4, UGP2, ULK3, UPP1, USP24, USP39, USP47, USP6NL, VAPB, VDAC1, VEPH1, VIM, WAPL, WDR33, WRAP53, XPC, YAP1, YBX1, YTHDF2, ZBTB21, ZBTB7A, ZC3H13, ZC3HAV1, ZDHHC18, ZNF106, ZNF358, ZNF579, ZNF608

Column: MSB-14-e7858-s005.xlsx-28_BRAFivsCTL-Gene_names
Caption: ~7,000 proteins and ~15,500 phosphosites with a localization probability > 0.75 (Dataset EV2 and **EV3**)  Dataset EV3  Click here for additional data file
Genes (765): AAK1, AATF, ABI2, ABLIM3, ACAP2, ACIN1, ACLY, ACSS2, ADD3, ADNP, AEBP2, AFDN, AHCTF1, AHDC1, AHNAK, AKAP11, AKAP12, AKAP8, AKAP8L, ALDOA, ALG3, ALKBH5, AMOTL1, AMPD2, ANAPC1, ANKRD12, ANKRD13D, ANKRD17, ANKRD26, ANKS1A, ANO6, ANTXR1, AP3B2, APC, ARFGAP1, ARFGAP2, ARFGAP3, ARFGEF2, ARHGAP12, ARHGAP17, ARHGAP29, ARHGAP31, ARHGAP5, ARHGDIA, ARHGEF11, ARHGEF12, ARHGEF17, ARHGEF18, ARHGEF2, ARHGEF40, ARHGEF5, ARHGEF7, ARID1A, ARK2N, ARPC1B, ASAP1, ASPSCR1, ATG4C, ATL2, ATP11B, ATP1A1, ATP2A2, ATRX, ATXN2, ATXN2L, B4GALT2, BABAM1, BACC1, BAG3, BAG6, BAIAP2L2, BAP1, BAZ1B, BAZ2A, BCAS3, BCKDHA, BCL2L13, BCL7B, BCL7C, BCL9L, BDP1, BIRC6, BIRC7, BLOC1S3, BLTP1, BNC2, BNIP3L, BPTF, BRD8, BRMS1L, BSDC1, BUD13, C11orf96, C1orf198, C2CD5, CAD, CANX, CAPRIN2, CARMIL1, CARS1, CASC3, CBARP, CC2D1A, CCDC14, CCDC6, CCDC88A, CCDC93, CCNL1, CDC42BPB, CDC42EP4, CDKN1B, CDR2, CELSR1, CENPA, CENPC, CENPU, CEP170, CEP170B, CEP43, CEP68, CFL1, CHD1, CHD3, CHD6, CHD7, CHEK2, CIC, CLCN7, CLIP1, CLIP4, CLMN, CLTA, CNKSR3, CNOT12, CNOT4, CNP, COASY, COBLL1, COG7, COIL, COPA, COX17, CREB1, CRK, CTDP1, CTIF, CTNND1, CTPS1, CTTN, CUX1, DAAM2, DBN1, DCAF1, DCBLD2, DDX21, DDX24, DEK, DENND4A, DENND4C, DFFA, DLC1, DMXL1, DNAJC2, DNMT1, DNMT3A, DOCK4, DOCK5, DOCK7, DOP1B, DSTN, DTD1, DTL, DTX3L, DYNC1I2, DYNC1LI1, EDNRB, EEF1B2, EHBP1, EHD2, EI24, EIF2B4, EIF3B, EIF4B, EIF4EBP1, EIF4G3, EIF5B, EIF6, ELF1, EMD, ENAH, ENO1, ENSA, EP300, EPB41, EPB41L2, EPB41L3, EPN1, EPRS1, EPS15, EPS15L1, ERBB3, ERCC5, ERCC6L, ETS1, ETV3, ETV6, EVA1B, F2R, FAM114A1, FAM234B, FAM53B, FANCD2, FARP1, FASN, FCHO2, FKBP15, FLII, FLNA, FMN1, FNBP1L, FNDC3B, FOXD3, FOXK1, FOXK2, FRMD4A, FRMD4B, FXR2, FYTTD1, G3BP2, GAPVD1, GAREM1, GARRE1, GATAD2A, GATAD2B, GCFC2, GIGYF2, GIT1, GNG12, GNL1, GOLGA5, GPATCH8, GPHN, GRAMD4, GRIP1, GTF2F1, GTF3C1, GYPC, GYS1, GZF1, H1-10, H1-2, H1-3, H1-5, HDAC4, HDAC5, HDGF, HDGFL2, HEATR5B, HERC2, HMCES, HMGA2, HNRNPA2B1, HNRNPL, HP1BP3, HSPB1, HTATSF1, HTT, HUWE1, IFNAR1, IFNAR2, IGF2BP2, IGF2R, IL16, IL1RAP, INF2, INO80B, INPP5F, IQSEC1, IRF2BP1, IRF2BPL, IRS2, ITPKB, ITSN1, IVNS1ABP, IWS1, JAKMIP2, JPH1, JPT1, KANK1, KANK2, KAT7, KCNQ3, KDM1B, KIAA1191, KIAA1217, KIF13A, KIF23, KIF5B, KIF7, KLC1, KLC2, KLF16, KMT2A, KRCC1, KRI1, L3MBTL3, LARP1, LARP4, LARP4B, LARP7, LEO1, LIG1, LIMA1, LIMCH1, LIMD1, LINGO1, LMF2, LMNA, LMO7, LRBA, LRMDA, LRRFIP1, LRRFIP2, LSM14A, LYST, M6PR, MACF1, MACIR, MAGEA4, MAGEC1, MAP1A, MAP1B, MAP2, MAP2K2, MAP4, MAP7D1, MAPK1, MAPKBP1, MARCKS, MARCKSL1, MARF1, MARK2, MAVS, MBD1, MCAM, MCC, MDH1, MECP2, MED24, MEF2A, MEPCE, MEX3C, MFAP1, MGA, MGRN1, MIA2, MICAL1, MICAL3, MICALL1, MICALL2, MIEF1, MITF, MLANA, MLF2, MLIP, MLPH, MPHOSPH10, MPRIP, MRGBP, MTMR6, MTMR9, MYBBP1A, MYCBP2, MYEF2, MYH10, MYH14, MYLK, MYO18A, MYO9B, NAA15, NAF1, NAGK, NAP1L4, NAV1, NAV3, NCAPD3, NCAPG, NCBP1, NCKAP5L, NCOA1, NCOA2, NCOA7, NCOR1, NCOR2, NDRG1, NELFE, NF1, NFATC2, NHSL1, NIBAN1, NIBAN2, NIFK, NOC2L, NOL12, NOL8, NOMO1, NOP2, NOP58, NOTCH2, NPM1, NR2C2, NSFL1C, NUCKS1, NUCLEOLIN, NUFIP2, NUMB, NUP153, NUP155, NUP188, NUP214, NUP50, NUP88, NUP98, OGFR, OR4Q2, OSBPL11, OSBPL3, OTUD3, OTUD4, PABIR1, PALM2AKAP2, PARG, PAXX, PBRM1, PCF11, PCM1, PCNT, PCYT1A, PDCD4, PDCL, PDE4D, PDHA1, PDS5A, PDS5B, PEAK1, PELP1, PHF1, PHF2, PHF3, PHIP, PHKA2, PI4K2A, PIK3C3, PIKFYVE, PJA1, PJA2, PKN1, PLA2G4A, PLEC, PLEKHA2, PLXNB2, PNKP, PNPLA2, POLR1F, POLR1G, PPFIA1, PPP1R10, PPP1R18, PPP1R35, PPP1R3D, PPP2R5D, PPP2R5E, PPP4R2, PRAG1, PRKAR1A, PRKAR1B, PRKAR2A, PRKAR2B, PRKD1, PRRC2A, PRRC2B, PRRC2C, PRUNE2, PSIP1, PSMD1, PTDSS1, PTPN1, PTPN12, PTPN14, PTPN2, PTPN3, PTPRD, PTPRG, PXN, RAB11FIP5, RAB12, RAB14, RAD18, RAD23B, RAF1, RALGAPA2, RANBP10, RANBP2, RAP1GAP, RAPGEF1, RAPH1, RB1, RB1CC1, RBBP6, RBL1, RBM14, RBM15B, RBM33, RBM34, RBM4, RBM7, RBM8A, RELCH, REPS2, RER1, REXO1, RGL3, RGS14, RIF1, RIOK1, RIOK2, RNF213, RPL18A, RPRD1A, RPRD2, RPS27, RPS3, RPS6, RPS6KA3, RPS6KC1, RRAS2, RRBP1, RREB1, RRM2, RRP1B, RSF1, RTN4, RUNX3, SAMD4A, SARS2, SASH1, SATB2, SCAF1, SCAMP2, SCNM1, SCRIB, SDCCAG8, SEC23IP, SEC61B, SENP3, SENP7, SERBP1, SETD2, SF3B1, SF3B2, SGK1, SGTA, SH2B3, SH3BP1, SH3BP5L, SH3KBP1, SH3PXD2A, SHC4, SHTN1, SIN3A, SIPA1L1, SIPA1L3, SIRT1, SLC12A4, SLC12A6, SLC16A1, SLC1A1, SLC1A4, SLC20A1, SLC20A2, SLC26A2, SLC27A3, SLC2A13, SLC35B2, SLC39A10, SLC4A2, SLC4A7, SLC9A1, SLK, SLTM, SMAD2, SMAP2, SMC4, SMC5, SMCR8, SMG9, SND1, SNRK, SNTB1, SNTB2, SNX2, SORBS1, SORT1, SOWAHC, SOX10, SOX6, SP110, SPAG9, SPEN, SPRED2, SPRY4, SPTBN1, SQSTM1, SRCIN1, SRFBP1, SRGAP2, SRPK2, SRRM1, SRRM2, SRSF2, SRSF9, SSBP3, SSR3, SSX2IP, STARD3NL, STAT1, STAU1, STBD1, STIM1, STIP1, STK10, STRIP2, STRN3, STX7, SUGP2, SUZ12, SVIL, SYNE1, SYNE2, SYNM, SYNRG, SYT1, SYTL2, TACC1, TANC1, TANC2, TAOK1, TBC1D2B, TBC1D4, TBC1D5, TBC1D9B, TBX2, TCEAL3, TCF3, TCOF1, TFAP2A, TFAP4, TFDP1, TGOLN2, THOC2, THRAP3, TIAM2, TIMELESS, TIPIN, TJAP1, TJP2, TLN1, TLN2, TMEM115, TMEM131, TMEM164, TMEM51, TMEM94, TMF1, TMPO, TMSB4X, TMX4, TNIK, TNS1, TNS3, TOM1L1, TOMM22, TOP2B, TOX4, TP53BP1, TP53BP2, TPD52L2, TPI1, TRA2A, TRAK1, TRAPPC8, TRIM2, TRIM25, TRIM28, TRIM37, TRIT1, TRPV2, TRRAP, TSC1, TSC22D4, TSPYL2, TTC1, TTC28, TTC7B, TXLNA, UBA1, UBAP2L, UBR4, UBXN7, UCKL1, UFD1, USH1G, USP1, USP13, USP14, USP16, USP20, USP7, UTP14A, VAMP7, VAPB, VCPIP1, VPS13D, VPS26B, WAPL, WASHC2C, WDCP, WDR11, WDR33, WDR62, WDR75, WDR77, WNK1, WRNIP1, XPC, XRCC6, YBX1, YRDC, ZBTB21, ZBTB48, ZBTB7A, ZC3H13, ZC3H15, ZC3H4, ZC3HAV1, ZC3HC1, ZCCHC17, ZCCHC8, ZEB2, ZFC3H1, ZFP36L1, ZFP91, ZFYVE16, ZMYND8, ZNF148, ZNF358, ZNF608, ZNF609, ZNF687, ZNF697, ZNF703, ZNHIT6, ZRANB2, ZYX, ZZEF1

Column: MSB-14-e7858-s005.xlsx-28_BRAFivsCTL-Gene_names_1
Caption: ~7,000 proteins and ~15,500 phosphosites with a localization probability > 0.75 (Dataset EV2 and **EV3**)  Dataset EV3  Click here for additional data file
Genes (780): AAK1, AATF, ABI2, ABLIM3, ACAP2, ACIN1, ACLY, ACSS2, ADD3, ADNP, AEBP2, AFDN, AHCTF1, AHDC1, AHNAK, AKAP11, AKAP12, AKAP8, AKAP8L, ALDOA, ALG3, ALKBH5, AMOTL1, AMPD2, ANAPC1, ANKRD12, ANKRD13D, ANKRD17, ANKRD26, ANKS1A, ANO6, ANTXR1, ANXA2, AP3B2, APC, ARFGAP1, ARFGAP2, ARFGAP3, ARFGEF2, ARHGAP12, ARHGAP17, ARHGAP29, ARHGAP31, ARHGAP5, ARHGDIA, ARHGEF11, ARHGEF12, ARHGEF17, ARHGEF18, ARHGEF2, ARHGEF40, ARHGEF5, ARHGEF7, ARID1A, ARK2N, ARPC1B, ASAP1, ASPSCR1, ATG4C, ATL2, ATP11B, ATP1A1, ATP2A2, ATRX, ATXN2, ATXN2L, B4GALT2, BABAM1, BACC1, BAG3, BAG6, BAIAP2L2, BAP1, BAZ1B, BAZ2A, BCAS3, BCKDHA, BCL2L13, BCL7B, BCL7C, BCL9L, BDP1, BIRC6, BIRC7, BLOC1S3, BLTP1, BNC2, BNIP3L, BPTF, BRD8, BRMS1L, BSDC1, BUD13, C11orf96, C1orf198, C2CD5, CAD, CANX, CAPRIN2, CARMIL1, CARS1, CASC3, CBARP, CC2D1A, CCDC14, CCDC6, CCDC88A, CCDC93, CCNL1, CDC42BPB, CDC42EP4, CDKN1B, CDR2, CELSR1, CENPA, CENPC, CENPU, CEP170, CEP170B, CEP43, CEP68, CFL1, CHD1, CHD3, CHD6, CHD7, CHEK2, CIC, CLCN7, CLIP1, CLIP4, CLMN, CLTA, CNKSR3, CNOT12, CNOT4, CNP, COASY, COBLL1, COG7, COIL, COPA, COX17, CREB1, CRK, CTDP1, CTIF, CTNNA2, CTNND1, CTPS1, CTTN, CUX1, DAAM2, DBN1, DCAF1, DCBLD2, DDX21, DDX24, DEK, DENND4A, DENND4C, DFFA, DLC1, DMXL1, DNAJC2, DNMT1, DNMT3A, DOCK4, DOCK5, DOCK7, DOP1B, DSTN, DTD1, DTL, DTX3L, DYNC1I2, DYNC1LI1, EDNRB, EEF1B2, EHBP1, EHD2, EI24, EIF2B4, EIF3B, EIF4B, EIF4EBP1, EIF4G3, EIF5B, EIF6, ELF1, EMD, ENAH, ENO1, ENSA, EP300, EPB41, EPB41L2, EPB41L3, EPN1, EPRS1, EPS15, EPS15L1, ERBB3, ERCC5, ERCC6L, ETS1, ETV3, ETV6, EVA1B, F2R, FAM114A1, FAM234B, FAM53B, FANCD2, FARP1, FASN, FCHO2, FKBP15, FLII, FLNA, FMN1, FNBP1L, FNDC3B, FOXD3, FOXK1, FOXK2, FRMD4A, FRMD4B, FXR2, FYTTD1, G3BP2, GAPVD1, GAREM1, GARRE1, GATAD2A, GATAD2B, GCFC2, GIGYF2, GIT1, GNG12, GNL1, GOLGA5, GPATCH8, GPHN, GRAMD4, GRIP1, GTF2F1, GTF3C1, GYPC, GYS1, GZF1, H1-10, H1-2, H1-3, H1-5, HDAC4, HDAC5, HDGF, HDGFL2, HEATR5B, HERC2, HMCES, HMGA2, HNRNPA2B1, HNRNPL, HP1BP3, HSP90AA1, HSP90AB1, HSPA1B, HSPB1, HTATSF1, HTT, HUWE1, IFNAR1, IFNAR2, IGF2BP2, IGF2R, IL16, IL1RAP, INF2, INO80B, INPP5F, IQSEC1, IRF2BP1, IRF2BPL, IRS2, ITPKB, ITSN1, IVNS1ABP, IWS1, JAKMIP2, JPH1, JPT1, KANK1, KANK2, KAT7, KCNQ3, KDM1B, KIAA1191, KIAA1217, KIF13A, KIF23, KIF4A, KIF5B, KIF7, KLC1, KLC2, KLF16, KMT2A, KRCC1, KRI1, L3MBTL3, LARP1, LARP4, LARP4B, LARP7, LEO1, LIG1, LIMA1, LIMCH1, LIMD1, LINGO1, LMF2, LMNA, LMO7, LRBA, LRMDA, LRRFIP1, LRRFIP2, LSM14A, LYST, M6PR, MACF1, MACIR, MAGEA4, MAGEC1, MAP1A, MAP1B, MAP2, MAP2K2, MAP4, MAP7D1, MAPK1, MAPKBP1, MARCKS, MARCKSL1, MARF1, MARK2, MAVS, MBD1, MCAM, MCC, MDH1, MECP2, MED24, MEF2A, MEPCE, MEX3C, MFAP1, MGA, MGRN1, MIA2, MICAL1, MICAL3, MICALL1, MICALL2, MIEF1, MITF, MLANA, MLF2, MLIP, MLPH, MPHOSPH10, MPRIP, MRGBP, MTMR6, MTMR9, MYBBP1A, MYCBP2, MYEF2, MYH10, MYH14, MYLK, MYO18A, MYO9B, NAA15, NAF1, NAGK, NAP1L4, NAV1, NAV3, NCAPD3, NCAPG, NCBP1, NCKAP5L, NCOA1, NCOA2, NCOA7, NCOR1, NCOR2, NDRG1, NELFE, NF1, NFATC2, NHSL1, NIBAN1, NIBAN2, NIFK, NOC2L, NOL12, NOL8, NOMO1, NOP2, NOP58, NOTCH2, NPM1, NR2C2, NR4A1, NSFL1C, NUCKS1, NUCLEOLIN, NUFIP2, NUMB, NUP153, NUP155, NUP188, NUP214, NUP50, NUP88, NUP98, OGFR, OR4Q2, OSBPL11, OSBPL3, OTUD3, OTUD4, PABIR1, PALM2AKAP2, PARG, PAXX, PBRM1, PCF11, PCM1, PCNT, PCYT1A, PDCD4, PDCL, PDE4B, PDE4D, PDHA1, PDS5A, PDS5B, PEAK1, PELP1, PHF1, PHF2, PHF3, PHIP, PHKA2, PI4K2A, PIK3C3, PIKFYVE, PJA1, PJA2, PKN1, PLA2G4A, PLEC, PLEKHA2, PLXNB2, PNKP, PNPLA2, POLR1F, POLR1G, PPFIA1, PPFIA4, PPP1R10, PPP1R18, PPP1R2, PPP1R35, PPP1R3D, PPP2R5D, PPP2R5E, PPP4R2, PRAG1, PRKAR1A, PRKAR1B, PRKAR2A, PRKAR2B, PRKCB, PRKD1, PRRC2A, PRRC2B, PRRC2C, PRUNE2, PSIP1, PSMD1, PTDSS1, PTPN1, PTPN12, PTPN14, PTPN2, PTPN3, PTPRD, PTPRG, PXN, RAB11FIP5, RAB12, RAB14, RAD18, RAD23B, RAF1, RALGAPA2, RANBP10, RANBP2, RAP1GAP, RAPGEF1, RAPH1, RB1, RB1CC1, RBBP6, RBL1, RBM14, RBM15B, RBM33, RBM34, RBM4, RBM7, RBM8A, RCAN3, RELCH, REPS2, RER1, REXO1, RGL3, RGS14, RIF1, RIOK1, RIOK2, RNF213, RPL18A, RPLP0, RPRD1A, RPRD2, RPS27, RPS3, RPS6, RPS6KA3, RPS6KC1, RRAS2, RRBP1, RREB1, RRM2, RRP1B, RSF1, RTN4, RUNX3, SAMD4A, SARS2, SASH1, SATB2, SCAF1, SCAMP2, SCNM1, SCRIB, SDCCAG8, SEC23IP, SEC61B, SENP3, SENP7, SERBP1, SETD2, SF3B1, SF3B2, SGK1, SGTA, SH2B3, SH3BP1, SH3BP5L, SH3KBP1, SH3PXD2A, SHC4, SHTN1, SIN3A, SIPA1L1, SIPA1L3, SIRT1, SLC12A4, SLC12A6, SLC16A1, SLC1A1, SLC1A4, SLC20A1, SLC20A2, SLC26A2, SLC27A3, SLC2A13, SLC35B2, SLC39A10, SLC4A2, SLC4A7, SLC9A1, SLK, SLTM, SMAD2, SMAP2, SMC4, SMC5, SMCR8, SMG9, SND1, SNRK, SNTB1, SNTB2, SNX2, SORBS1, SORT1, SOWAHC, SOX10, SOX6, SP110, SPAG9, SPEN, SPRED2, SPRR2D, SPRY4, SPTBN1, SQSTM1, SRCIN1, SRFBP1, SRGAP2, SRPK2, SRRM1, SRRM2, SRSF2, SRSF9, SSBP3, SSR3, SSX2IP, STARD3NL, STAT1, STAU1, STBD1, STIM1, STIP1, STK10, STRIP2, STRN3, STX7, SUGP2, SUZ12, SVIL, SYNE1, SYNE2, SYNM, SYNRG, SYT1, SYTL2, TACC1, TANC1, TANC2, TAOK1, TBC1D2B, TBC1D4, TBC1D5, TBC1D9B, TBX2, TCEAL3, TCF3, TCOF1, TFAP2A, TFAP4, TFDP1, TGOLN2, THOC2, THRAP3, TIAM2, TIMELESS, TIPIN, TJAP1, TJP2, TLN1, TLN2, TMEM115, TMEM131, TMEM164, TMEM185B, TMEM51, TMEM94, TMF1, TMPO, TMSB4X, TMX4, TNIK, TNS1, TNS3, TOM1L1, TOMM22, TOP2B, TOX4, TP53BP1, TP53BP2, TPD52L2, TPI1, TRA2A, TRAK1, TRAPPC8, TRIM2, TRIM25, TRIM28, TRIM37, TRIT1, TRPV2, TRRAP, TSC1, TSC22D4, TSPYL2, TTC1, TTC28, TTC7B, TXLNA, UBA1, UBAP2L, UBR4, UBXN7, UCKL1, UFD1, USH1G, USP1, USP13, USP14, USP16, USP20, USP7, UTP14A, VAMP7, VAPB, VCPIP1, VPS13D, VPS26B, WAPL, WASHC2C, WDCP, WDR11, WDR33, WDR62, WDR75, WDR77, WNK1, WRNIP1, XPC, XRCC6, YBX1, YRDC, ZBTB21, ZBTB48, ZBTB7A, ZC3H13, ZC3H15, ZC3H4, ZC3HAV1, ZC3HC1, ZCCHC17, ZCCHC8, ZEB2, ZFC3H1, ZFP36L1, ZFP91, ZFYVE16, ZMYND8, ZNF148, ZNF358, ZNF608, ZNF609, ZNF687, ZNF697, ZNF703, ZNHIT6, ZRANB2, ZYX, ZZEF1
